Source: Rummagene, which extracts columns of genes from supplementary tables. Genes are given as human symbols even where the study used another organism, and not in the table's order.

Genes (74): ARF6, ARL2, ARPC1B, BTG1, CD69, CD83, CDKN1B, CHMP4A, CHRAC1, CREM, CRIP1, CSNK2B, DDIT4, DUSP1, DUSP2, EEF1G, EIF1, EIF3K, EIF3L, EIF5, ENC1, ENO1, EPS15L1, EVI2B, FOXN3, FTH1, GABARAP, GPR183, GYPC, HLA-DPB1, HLA-DQB1, HLA-DRB1, HMGA1, IFITM1, ISG20, JUNB, LAPTM5, LGALS8, LYRM4, MAP3K8, MRPL4, MRPL54, MYC, NCBP2AS2, NME2, NR4A2, NRROS, NXF1, PABPC1, PDE4B, PDIA6, PPDPF, PTPRCAP, RAB5C, RACK1, RBM38, RCC1, RGS2, RHOH, RNASEK, SARAF, SERTAD3, SF1, SLC2A3, SYAP1, TBC1D5, TENT5C, TNFRSF13C, TSC22D3, UBE2D2, UBE2V1, ZC3H12D, ZFP36, ZNF331
Column: 42003_2023_5420_MOESM10_ESM.xlsx-DEGs_in_DN2B_seurat-Unnamed_6
Caption: mark genes: early NKs (NK1; NCAM1highFCGR3AlowB3GAT1low), intermediate NKs (NK2, NCAM1highFCGR3AlowB3GAT1low) and late NKs (NK3, NCAM1highFCGR3AlowB3GAT1low)1**7**  Supplementary Data 7

Genes (33): ADGRE5, ARHGAP4, ARHGDIA, CD83, CD99, CNPY3, DUSP1, DUSP2, EEF1G, EIF3K, EMD, ENC1, FTH1, GPR183, HMGA1, JUNB, MAP3K8, MYC, NR4A2, NSA2, PABPC4, PFKL, POLR3GL, PTPN1, REL, RGS2, RHOH, RNASEK, SF1, SLC2A3, SON, ZFP36, ZNF331
Column: 42003_2023_5420_MOESM10_ESM.xlsx-DEGs_in_DN2B_muscat-DEGs_in_DN2B_between_BD_and_nonBD_groups_using_Muscat
Caption: mark genes: early NKs (NK1; NCAM1highFCGR3AlowB3GAT1low), intermediate NKs (NK2, NCAM1highFCGR3AlowB3GAT1low) and late NKs (NK3, NCAM1highFCGR3AlowB3GAT1low)1**7**  Supplementary Data 7

Genes (137): ACAA2, ACBD6, ALDOA, ANKRD12, ANKRD36B, ARL6IP1, ARPC1B, ATF5, ATP5F1E, BBLN, C11orf98, CASP4, CCDC59, CCDC69, CD59, CD74, CFLAR, CHLSN, CHMP4A, CIMAP1B, CIRBP, CLDND1, COMMD6, COX16, COX5B, CPNE5, CPSF6, CRACR2B, CRIP1, CSNK2B, CTSH, DDX46, DERL3, DPP7, DUSP1, EEF1B2, EEF1G, EIF1, EIF2S2, EIF5A, EVI2B, FAIM, FAU, FGD3, FTL, GSTP1, GTF3A, GUK1, GYPC, HCST, HEXA, HIGD1A, HIGD2A, HLA-DPB1, HLA-DQB1, HMGB2, HNRNPDL, IER3IP1, IFITM2, IGFLR1, IL2RG, IRF1, ISCA1, JSRP1, JTB, JUNB, LGALS3, MAP3K8, MICOS10, MIF, MRPL38, MRPL52, MRPS24, MYCBP, NAA10, NACA, NCBP2AS2, NDUFA13, NDUFA3, NDUFA7, NDUFC2, NFKBIA, NFKBIZ, NME2, NPIPA1, NUDT22, OST4, PCK2, PPDPF, PSENEN, PSMA1, PSMA2, PSMD7, PTPRCAP, RAB5C, RABAC1, RBIS, RBM4, RBMX, RCC1, RGS2, RNASEK, RNASET2, RNPS1, RWDD1, SARNP, SAT2, SBDS, SCAND1, SEC62, SHISA5, SIVA1, SMIM7, SOD1, SOD2, SQOR, SRP19, SRSF10, SSR4, TLE1, TMA7, TMBIM4, TMEM156, TNFRSF13B, TOMM5, TPD52, TRAPPC5, TSC22D3, TXN, U2AF1, UBC, UBE2D2, UBE2V1, VMA21, ZBP1, ZFP36, ZNG1E
Column: 42003_2023_5420_MOESM10_ESM.xlsx-DEGs_in_PB_seurat-Unnamed_6
Caption: mark genes: early NKs (NK1; NCAM1highFCGR3AlowB3GAT1low), intermediate NKs (NK2, NCAM1highFCGR3AlowB3GAT1low) and late NKs (NK3, NCAM1highFCGR3AlowB3GAT1low)1**7**  Supplementary Data 7

Genes (138): ACAA2, ACBD6, ANAPC13, ANKRD12, ARPC1B, ARRDC1, ATOX1, ATP6V0C, BCKDK, BLOC1S2, BUD31, C11orf98, C18orf32, CCDC59, CCDC69, CD59, CEP63, CHMP4A, CIRBP, COX7A2, CREB3, CRELD2, CRIP1, CSNK2B, DDX46, DDX54, DEDD2, DGUOK, DNAJC10, DNAJC4, DNTTIP2, DPP7, EBAG9, EEF1G, EIF5, EMD, EVI2B, EXOSC8, FAIM, FLOT1, FXYD5, GIT2, GOLGA5, GRSF1, GUK1, GYPC, HEXA, HNRNPA0, HNRNPDL, HSPE1, IGFLR1, IL2RG, IRF1, ISCA1, JTB, JUNB, LOC102724023, LSM12, MAP3K8, MAPRE1, MCUR1, MED10, MGAT1, MICAL1, MICOS13, MIF4GD, MRPL24, MRPL38, MRPL40, MRPL54, MRPS2, MRPS24, MTCH2, MYCBP, NAA10, NCBP2AS2, NDFIP1, NDUFA11, NDUFA13, NDUFA7, NDUFC2, NFKBIA, NME2, NMRK1, NR1H2, NUDT22, PCGF5, PCIF1, PDE4B, PDE6D, PELI1, PLEKHJ1, PMVK, PNISR, POLDIP2, PPP2CA, PSENEN, PSMA1, PSMA2, PTPN2, PTPRCAP, PTRHD1, RAB5C, RABAC1, RBFA, RBIS, RBMX, RCC1, RELA, RNASEK, RNPS1, RWDD1, SAT2, SCNM1, SDHD, SHISA5, SIVA1, SLC1A5, SMIM7, SNU13, SRP19, SRP72, SSH2, STOML2, TBC1D9B, THEM4, TIMM23, TMED3, TMEM156, TOMM5, TPD52, TRAF7, TRIM8, TXN, UBE2V1, UBR2, ZBP1, ZNG1E
Column: 42003_2023_5420_MOESM10_ESM.xlsx-DEGs_in_PB_muscat-DEGs_in_PB_between_BD_and_nonBD_groups_using_Muscat
Caption: mark genes: early NKs (NK1; NCAM1highFCGR3AlowB3GAT1low), intermediate NKs (NK2, NCAM1highFCGR3AlowB3GAT1low) and late NKs (NK3, NCAM1highFCGR3AlowB3GAT1low)1**7**  Supplementary Data 7

Genes (48): AREG, ARHGAP4, ARPC1B, BIN1, CALM1, CAPN1, CD2AP, CDKN2D, COX4I1, COX6A1, CRIP1, CSNK2B, DDIT4, EEF1D, EEF1G, EIF4A2, FAU, FTH1, GAPDH, GOT2, HNRNPDL, HUWE1, IL2RG, ISG20, JTB, JUNB, MAP3K8, MDH2, MICOS10, NACA, NDUFA7, NDUFC2, NFKBIA, NME2, PHB1, PLGRKT, PSMA2, RGS2, RNASEK, SARAF, SLC25A39, TMBIM4, TSPAN3, UBE2V1, UNC119, WAS, ZFP36, ZNF296
Column: 42003_2023_5420_MOESM10_ESM.xlsx-DEGs_in_cDC1_seurat-Unnamed_6
Caption: mark genes: early NKs (NK1; NCAM1highFCGR3AlowB3GAT1low), intermediate NKs (NK2, NCAM1highFCGR3AlowB3GAT1low) and late NKs (NK3, NCAM1highFCGR3AlowB3GAT1low)1**7**  Supplementary Data 7

Genes (33): ANXA11, ARHGAP4, ARHGDIA, BIN1, C12orf75, CCDC85B, CD68, CNBP, CRIP1, DDIT4, EIF3I, EIF4A2, EMC6, EWSR1, FES, FXYD5, HERPUD1, JUNB, KLF10, LILRA4, MAP3K8, MDH2, NFKBIA, PIN1, PPDPF, PSMD7, RNASEK, SOX4, UNC119, WAS, WDR1, ZFP36, ZFP36L2
Column: 42003_2023_5420_MOESM10_ESM.xlsx-DEGs_in_cDC1_muscat-DEGs_in_cDC1_between_BD_and_nonBD_groups_using_Muscat
Caption: mark genes: early NKs (NK1; NCAM1highFCGR3AlowB3GAT1low), intermediate NKs (NK2, NCAM1highFCGR3AlowB3GAT1low) and late NKs (NK3, NCAM1highFCGR3AlowB3GAT1low)1**7**  Supplementary Data 7

Genes (138): ALDOA, AREG, ARL4C, ARPC1B, ARRB2, BCL2A1, BCL3, BHLHE40, BID, BTG2, CALHM6, CCL3, CCL3L1, CCL4L2, CD68, CD83, CDKN1A, CDKN2D, CHMP1B, CIMAP1B, CRIP1, CSNK2B, CSRNP1, CXCR4, DDIT4, DUSP1, DUSP2, ECH1, EEF1G, EGR1, EREG, ETFB, ETV6, FLNA, FOSL2, FPR1, FTH1, FTL, FURIN, G0S2, GADD45B, GAPDH, GPR183, GUK1, HBEGF, HERPUD1, HIF1A, HLA-DQB1, HNRNPDL, ICAM1, ID1, ID2, ID3, IER2, IER3, IFITM1, IFITM2, IFITM3, IL1B, IL2RG, IRF1, ISG15, ISG20, JUN, JUNB, KLF10, KLF3, LAP3, LAPTM5, LGALS3, LILRB2, LSM7, LY6E, MAP3K8, METRNL, MIDN, MRPL54, MRPS24, MT2A, MXD1, NAA10, NAMPT, NCBP2AS2, NDUFA13, NDUFA7, NFKBIA, NFKBID, NFKBIZ, NINJ1, NME2, NR4A1, NR4A2, NXT1, PDE4B, PER1, PHACTR1, PHLDA2, PID1, PIM3, PLAUR, PLSCR1, PPDPF, PPIF, PPP1R15A, PRELID1, PRMT2IP, PSMA2, PSME2, RAB20, RAB5C, RABAC1, RELB, RGS2, RHOC, RIN3, RIPK2, RNASEK, RNF144B, RNF166, SAMSN1, SAT1, SH2B3, SLC2A3, SOCS3, SOD2, STX11, SULT1A1, TAMALIN, TCIRG1, TIMP1, TNFAIP3, TRAPPC5, TUBA1B, U2AF1, UBE2L6, UBE2V1, UPP1, ZFP36
Column: 42003_2023_5420_MOESM10_ESM.xlsx-DEGs_in_cDC2_seurat-Unnamed_6
Caption: mark genes: early NKs (NK1; NCAM1highFCGR3AlowB3GAT1low), intermediate NKs (NK2, NCAM1highFCGR3AlowB3GAT1low) and late NKs (NK3, NCAM1highFCGR3AlowB3GAT1low)1**7**  Supplementary Data 7

Genes (579): ABCA7, ABHD12, ABHD14B, ABT1, ACAA2, ACSL1, ADGRE2, ADRM1, AGTRAP, AKAP8, AKNA, ALDH3B1, ALDOA, AMPD2, ANAPC11, ANAPC15, ANKRD12, AP1B1, AP5Z1, AREG, ARHGDIA, ARID5A, ARL2, ARL4C, ARPC1B, ARPC4, ARRB2, ARRDC2, ASAH1, ATF4, ATF7IP2, ATOX1, ATP13A3, ATP5F1E, ATP5ME, ATP5PD, ATP6V0C, ATP6V1F, AUP1, AVPI1, B4GALT7, BABAM1, BAG6, BAK1, BCAT1, BCL2A1, BCL3, BCL7A, BET1L, BFAR, BHLHE40, BID, BORCS7, BTG2, C11orf98, C12orf57, C18orf32, C19orf33, C19orf53, C1QB, C1orf162, C9orf78, CALHM6, CAPG, CARM1, CASP4, CASP9, CBLL1, CCDC59, CCDC69, CCDC85B, CCDC97, CCL3, CCL3L1, CCL4, CCL4L2, CCNY, CD3D, CD3E, CD68, CD7, CD83, CDC37, CDK11A, CDKN1A, CDKN1B, CDKN2D, CEMIP2, CFAP410, CHCHD3, CHID1, CHLSN, CHMP1B, CHMP4A, CHPF2, CIC, CIMAP1B, CIZ1, COG3, COMMD1, COX5B, COX6A1, COX6B1, COX8A, CREM, CRIP1, CRTC3, CSNK1D, CSNK2B, CSRNP1, CXCL16, CXCR4, CXXC5, CYP2S1, CYTIP, DBP, DCP1A, DCTN1, DCTN2, DCTN4, DDIT4, DDX21, DEDD2, DENND3, DESI1, DGCR6L, DLGAP4, DNAJB1, DNAJB12, DNAJB9, DNAJC15, DNAJC4, DRG2, DTD1, DUS3L, DUSP1, DUSP12, DUSP2, DUSP3, DYNLT1, EBNA1BP2, ECH1, ECSIT, EEF1E1, EEF1G, EGR1, EIF1, EIF3G, EIF3K, EIF4A1, EIF5, EIF5A, ELK1, ELL, ELOF1, EMC6, EMD, EREG, ERGIC1, ETFB, ETHE1, ETV3, ETV6, EXOC3, F11R, FAM174C, FAM53C, FBXW11, FCGR2A, FIS1, FLNA, FNIP1, FOSL2, FOXN3, FPR1, FTH1, FTL, FURIN, FXR1, FXYD5, FYN, G0S2, GAB2, GADD45A, GADD45B, GALT, GAPDH, GATAD2A, GBP2, GGCX, GLUL, GMPPA, GNA13, GNA15, GNG10, GNL1, GPR183, GPS1, GPSM3, GRB2, GRINA, GRK2, GRK6, GRPEL1, GSDMD, GSTK1, GSTO1, GUK1, GUSB, GYPC, H2AJ, HAUS4, HBEGF, HERPUD1, HIF1A, HIGD1A, HINT2, HLA-DQB1, HMBS, HMG20B, HMOX1, HNRNPDL, HSF1, ICAM1, ID1, ID2, ID3, IER2, IER3, IER5, IFI27L2, IFITM1, IFITM2, IFITM3, IFRD2, IGFBP7, IL10RA, IL1B, IL27RA, IL2RG, ILKAP, INO80E, INTS11, IRF1, ISG20, ITPK1, JOSD2, JUN, JUNB, KAT7, KBTBD2, KDM6B, KIAA1143, KLF10, KLF11, KLF3, KXD1, LAP3, LAPTM5, LGALS3, LGALS9, LHPP, LILRB2, LMF2, LOC102724023, LSM7, LTBP3, LTBP4, MAFG, MAP2K2, MAP2K3, MAP3K8, MAPK1IP1L, MAPKAPK2, MCL1, MCRIP1, MCRIP2, MCUB, MED10, MED25, MEF2D, METRNL, MGAT4A, MICOS10, MIDN, MIF4GD, MKNK2, MLF2, MNT, MRPL14, MRPL34, MRPL38, MRPL41, MRPL43, MRPL54, MRPL55, MRPS12, MRPS24, MS4A6A, MSRA, MTHFD2, MTX1, MVB12A, MXD1, MYCBP, NAA10, NAMPT, NANS, NAPA, NBEAL1, NCBP2AS2, NCLN, NDUFA1, NDUFA13, NDUFA7, NDUFA9, NDUFAF2, NDUFB4, NDUFB8, NDUFB9, NDUFC1, NDUFC2, NDUFS8, NFKBIA, NFKBID, NFKBIE, NFKBIZ, NHERF1, NIBAN2, NICOL1, NINJ1, NIPSNAP1, NME1, NME2, NME4, NOL12, NR1D2, NR1H2, NR4A1, NR4A2, NRROS, NTMT1, NTPCR, NUAK2, NUDT22, NXF1, NXT1, OCIAD2, OGDH, OSER1, OSM, OTUD5, PAFAH1B2, PCBD1, PCIF1, PDE4A, PDE4B, PEDS1, PER1, PEX39, PFDN1, PFKFB3, PFKL, PHACTR1, PHC2, PHLDA2, PIK3R5, PILRA, PIM2, PIM3, PLAAT4, PLAUR, PLD3, PLEKHM2, PLK3, PLSCR1, PLSCR3, PLXND1, PNPLA2, PNPLA6, POLR2J, POLR2L, POP7, PPIF, PPP1R14B, PPP1R15A, PPP1R16A, PPP1R9B, PPP5C, PQBP1, PRDM1, PRELID1, PREX1, PRKACA, PRKAG2, PRMT2IP, PRPF31, PRR14, PSMA1, PSMA2, PSMA6, PSMB10, PSMB6, PSMB9, PSME1, PSME2, PTGS2, PTP4A1, PTPN1, PTPN2, PTPRCAP, PTPRJ, RAB11B, RAB13, RAB20, RAB5C, RABAC1, RAP2C, RASSF5, RBCK1, RBIS, RBM4, RBM7, RCC1, RELA, RELB, RFTN1, RGS10, RGS2, RHOC, RILPL2, RIN3, RIPK2, RNASEH1, RNASEK, RNF114, RNF144B, RNF149, RNF166, RNF7, RNPEPL1, RP9, RPP21, RPUSD1, RUNX3, S100A6, SAMSN1, SARNP, SAT1, SAT2, SCNM1, SDSL, SEC11C, SELENOK, SELENOO, SERTAD1, SERTAD2, SERTAD3, SF1, SF3A2, SF3B2, SGK1, SH2B3, SH3BP1, SH3TC1, SHISA5, SHKBP1, SIGIRR, SKIL, SLC25A25, SLC25A6, SLC2A3, SLC35B1, SLC36A4, SLC3A2, SLC66A2, SLC75A1, SLCO3A1, SMAP1, SMARCB1, SMIM20, SMIM3, SMIM7, SMPD1, SNAI3, SNRPC, SOCS3, SOD1, SOD2, SORBS3, SPAG7, SPNS1, SQOR, SRA1, SRGN, SSNA1, STK17B, STRIP1, STX10, STX11, SULT1A1, SURF2, SURF4, SUSD6, SYAP1, TADA3, TAMALIN, TCEA3, TCEAL3, TCIRG1, TENT4B, TEPSIN, TFPT, THBS1, TIMP1, TKT, TMA7, TMBIM4, TMC8, TMED3, TMEM11, TMEM170B, TMEM219, TMEM42, TMSB10, TMUB1, TNFAIP3, TNFRSF14, TNNI2, TOM1, TRABD, TRAPPC2L, TRAPPC5, TRIB1, TSC22D4, TSFM, TSPAN14, TSSC4, TTYH2, TUBA1C, TUBB6, TXN, TXN2, U2AF1, UBALD2, UBE2F, UBE2L6, UBE2R2, UBE2V1, UBXN1, UBXN6, UIMC1, UPP1, UQCR11, UQCRQ, VMA21, VTI1A, WARS1, WAS, WBP1, WDFY4, WDR13, WDR18, WDR45B, XKR8, XPO6, YIPF2, ZBP1, ZC3H12A, ZC3H3, ZDHHC20, ZFP36, ZFPL1, ZNF267, ZNF394, ZNF487, ZNF580, ZNHIT1, ZNRD2
Column: 42003_2023_5420_MOESM10_ESM.xlsx-DEGs_in_cDC2_muscat-DEGs_in_cDC2_between_BD_and_nonBD_groups_using_Muscat
Caption: mark genes: early NKs (NK1; NCAM1highFCGR3AlowB3GAT1low), intermediate NKs (NK2, NCAM1highFCGR3AlowB3GAT1low) and late NKs (NK3, NCAM1highFCGR3AlowB3GAT1low)1**7**  Supplementary Data 7

Genes (162): ABCD4, ADAR, ALDOA, ANKHD1, AREG, ARID5A, ARL2, ARL4C, ARMC5, ARPC1B, ASB6, AUP1, BCKDHA, BCL3, BID, BORCS7, CBX4, CCDC59, CCDC69, CCDC85B, CD38, CD68, CD74, CD99, CDH1, CDKN2D, CDS2, CIITA, CLN8, COG3, CSNK2B, CXCR4, CXXC5, DEDD2, DLST, DNAJC4, DUSP2, DUSP5, EEF1G, EIF2S3, ELOB, ENSA, ETV2, FCER1A, FTH1, FXYD5, FYTTD1, GADD45B, GALNT2, GAPDH, GAS6, GLUL, GRK2, HDGF, HERC5, HIGD1A, HLA-DPB1, HLA-DQB1, HMG20B, HMGA1, HSH2D, ICAM1, IFITM2, IGFLR1, IRF2BP2, IRF4, ISG15, ISG20, ITGAE, JUNB, KLF10, LAMTOR1, LGALS9, LRPPRC, LSM1, LY6E, MAD2L2, MAP3K8, MAP4K1, MAPKAPK3, MCRIP1, MED10, METAP2, MGAT4A, MRPL11, MRPL43, MRPL54, MRPS24, MTA1, MTHFD2L, NAA25, NAA38, NCBP2AS2, NCF1, NDUFC2, NFE2L2, NFKBIA, NHERF1, NME2, NOP56, NRROS, NT5C, NUDT22, PACC1, PCGF5, PDE4B, PGLS, PIM2, PIM3, PIN1, PIP4P1, PNN, PPP1R14A, PRMT2IP, PROC, PSMA2, PTCRA, PTPRCAP, RAB5C, RASD1, RASSF5, RBCK1, RELL1, RFTN1, RGS2, RNASEK, RNF44, RSRC2, SCAND1, SDE2, SEC11C, SERTAD2, SETD7, SH2B3, SH3BP2, SHFL, SLC25A39, SLC25A6, SMIM3, SMIM7, SMPD3, SNRPB, SOX4, SPINT2, STK17B, STX10, SYVN1, TAMALIN, TAPBP, TGFBI, THEMIS2, TMIGD2, TNFSF13, TNNI2, TPM2, UBE2V1, UQCRH, VPS13C, YPEL5, ZFP36, ZFP36L2, ZNHIT1
Column: 42003_2023_5420_MOESM10_ESM.xlsx-DEGs_in_pDC_seurat-Unnamed_6
Caption: mark genes: early NKs (NK1; NCAM1highFCGR3AlowB3GAT1low), intermediate NKs (NK2, NCAM1highFCGR3AlowB3GAT1low) and late NKs (NK3, NCAM1highFCGR3AlowB3GAT1low)1**7**  Supplementary Data 7

Genes (101): ALDOA, ARID5A, ARL4C, ARPC1B, ATF4, BBLN, BID, CCDC59, CCDC85B, CD68, CIITA, CLINT1, CSNK2B, CYC1, DEDD2, DNAJC4, DOCK2, DUSP5, EEF1G, ELOB, FLNB, FTH1, GAPDH, GLUL, HIGD1A, HLA-DPB1, HMGA1, IER2, IFITM2, IGBP1, IGFLR1, IRF4, ISG20, JTB, JUNB, LAMTOR1, LSM1, MAD2L2, MAGED1, MAP3K8, MAP4K1, MAPKAPK3, MED10, MGAT4A, MPG, MRPL11, MRPL54, MRPS12, MRPS15, MRPS24, NCBP2AS2, NDUFB9, NFKBIA, NME2, NOL7, NUDT22, PGLS, PHACTR1, PIM3, PIN1, PNN, PPP1R14A, PRMT2IP, PROC, PSMA1, PTGDS, RAB5C, RASD1, RASSF5, RBCK1, RBMX, RGS2, RNASEK, RNF213, SCAND1, SEC11C, SERTAD2, SH3GLB1, SIVA1, SLC25A39, SLC25A6, SMARCB1, SMIM3, SMPD3, SNRPD3, SOX4, SPINT2, STK17B, STMP1, SUMF2, TAPBP, TGFBI, THEMIS2, TMEM219, TYROBP, UBE2V1, VPS13C, YPEL5, ZFP36, ZFP36L2, ZNHIT1
Column: 42003_2023_5420_MOESM10_ESM.xlsx-DEGs_in_pDC_muscat-DEGs_in_pDC_between_BD_and_nonBD_groups_using_Muscat
Caption: mark genes: early NKs (NK1; NCAM1highFCGR3AlowB3GAT1low), intermediate NKs (NK2, NCAM1highFCGR3AlowB3GAT1low) and late NKs (NK3, NCAM1highFCGR3AlowB3GAT1low)1**7**  Supplementary Data 7

Genes (315): ABHD17A, ABI3, ABT1, ACADVL, ACTG1, ACTR3, ALDOA, APOBEC3G, ARAP2, ARF6, ARHGAP15, ARHGAP30, ARHGEF3, ARID5A, ARID5B, ARL6IP1, ARPC1B, ARPP19, ASF1A, ATF7IP2, ATG2A, ATP2B4, ATP6V0C, ATP6V1G1, AUTS2, BATF, BIN1, BLTP1, BTG2, BTN3A2, C15orf61, C16orf54, C1QBP, CACYBP, CASP4, CAST, CBLB, CBLL1, CCDC59, CCDC88C, CCL4, CD164, CD2, CD226, CD5, CD52, CD53, CD55, CD69, CD7, CD74, CDC42EP3, CDK2AP2, CDK4, CDKN1B, CELF2, CEMIP2, CEP350, CHD9, CIRBP, CISH, CLDND1, CLEC2B, COX4I1, CREM, CRIP1, CSK, CSNK2B, CTDSP1, CX3CR1, CXCR3, CXCR4, CYBA, CYTIP, DCTN3, DDIT4, DDX17, DDX6, DENND2D, DHX36, DNAJB1, DNAJB6, DUSP2, DYNLL1, DYNLT1, EEF1A1, EEF1B2, EEF1D, EEF1G, EEF2, EFHD2, EIF1, EIF3A, EIF3F, EIF3H, EIF3I, EIF3L, EIF5, ELAVL1, EMD, EML4, ETF1, FAU, FBL, FCGR3A, FKBP11, FMNL1, FNTA, FOSL2, FTH1, FXYD5, FYN, GADD45B, GAPDH, GIMAP2, GIMAP4, GIMAP5, GIMAP6, GIMAP7, GNB2, GPR174, GUK1, GYPC, H1-10, H1-4, H3-3B, H4C3, HERPUD1, HINT1, HLA-DQB1, HLA-DRB5, HMGN1, HNRNPA1, HNRNPAB, HOPX, IER2, IFITM3, IKZF1, IL2RG, INPP4A, INPP4B, IQGAP2, IRF1, ISCA1, ISG20, ITGAM, ITM2A, IVNS1ABP, JUNB, KHDRBS1, KLF3, KLF6, KLRD1, KLRF1, KLRG1, KXD1, LAIR1, LBH, LDHA, LDHB, LILRB1, LITAF, LPAR6, LPCAT1, LSM6, LUC7L3, LYZ, MAP3K8, MAPK1IP1L, MARK3, MDFIC, MDH2, MGAT4A, MLEC, MMP24OS, MPLKIP, MRPL10, MRPL51, MT1E, MT1X, MT2A, MTFP1, MYADM, MYBL1, MYLIP, N4BP2L1, N4BP2L2, NAA10, NACA, NCBP2AS2, NDUFA13, NDUFS5, NFATC2, NFATC2IP, NFKBIA, NKTR, NME2, NR4A2, NSA2, NSF, NUCKS1, ORAI1, OSER1, OVCA2, P2RY8, PABPC1, PANK2, PATL2, PCBP1, PCGF5, PDE3B, PDE4B, PDE4D, PFDN5, PIK3R1, PIM1, PLEK, PLEKHF1, PLSCR3, PLXND1, PNP, PPP1R18, PPP1R2, PRDM1, PRDX1, PRMT2, PRPF38B, PSMA1, PSMC6, PTGDR, PTP4A1, PTP4A2, PTPN6, PTPRC, PTPRCAP, PURA, RAB5C, RACK1, RESF1, RIPOR2, RNASEK, RNF125, RNF7, ROCK1, RTN4, RUNX3, S100A11, S1PR1, S1PR4, SAMSN1, SARAF, SCAND1, SEC22B, SELENOK, SF3A1, SF3A2, SFPQ, SH2D2A, SH2D3C, SIRT7, SIT1, SLA2, SLAMF1, SLC25A6, SLC2A3, SLFN5, SMARCA5, SMARCC1, SNRPN, SNX3, SPEN, SPN, SPOCK2, SRGN, SRRT, SRSF7, SRSF9, SSBP4, STARD3NL, STK17B, STUB1, SYAP1, SYTL3, TENT5C, THEMIS2, TMEM14A, TMEM259, TMEM273, TMEM35B, TNFAIP3, TNIK, TPM4, TPT1, TRIR, TRNT1, TTC14, TTC16, TUBB, TXNIP, UBE2V1, UBXN4, UFD1, UQCRFS1, USP36, VCL, VPS37B, WAPL, WIPF1, XBP1, YWHAH, ZBTB7A, ZFAND2A, ZFP36, ZFP36L2, ZNF394
Column: 42003_2023_5420_MOESM7_ESM.xlsx-DEGs_in_CD4_CTL-Unnamed_6
Caption: saw similar trends in T cell subsets composition between the multi-omics dataset, including decreased CD**4**  Supplementary Data 4

Genes (186): AASDHPPT, ALDOA, ARF6, ARL6IP1, ARPC1B, ASF1A, ASH1L, ATM, BCL11B, BIN2, BTG1, BTG2, BTN3A2, CALR, CAPZA1, CCND3, CD40LG, CD5, CD55, CD6, CD69, CD96, CDKN2D, CENPK, CEP350, CHD2, CIRBP, CLEC2D, CRIP1, CSNK2B, DDIT4, DDX17, DDX24, DENND2D, DHX36, DNAJB1, DUSP2, DYNLL1, ECH1, EEF1G, EIF1, EIF4H, EIF5A, ERGIC2, ETS1, EVI2A, EVI2B, FLNA, FLT3LG, FMNL1, FNTA, FTH1, FTL, GADD45B, GAPDH, GIMAP1, GIMAP2, GIMAP4, GIMAP5, GIMAP7, GPR183, GRAMD1A, GTF2H5, GTF3A, GYPC, H1-10, H3-3B, HNRNPDL, ID3, IER2, IFITM1, IFITM2, IFITM3, IL2RG, IL7R, IRF1, IVNS1ABP, JUNB, KHDRBS1, KLF6, LAPTM5, LBR, LIX1L, LNPEP, LPAR6, LRRN3, LUC7L3, LYZ, MAD1L1, MAML2, MAT2B, MGAT4A, MRPL54, MRPS24, MT1X, MT2A, MYLIP, N4BP2L2, NAA10, NCBP2AS2, NDUFA13, NDUFB9, NELL2, NFKBIA, NKTR, NME2, NOG, NOL7, NOP10, NSA2, OGT, PCBP1, PDE7A, PHF14, PIM1, PIM3, PLP2, PLSCR3, PPP1R2, PRKACB, PRKCA, PSMC6, PTP4A2, PTPRC, PTPRCAP, RAB5C, RAB5IF, RABAC1, RACK1, RASA3, RASGRP1, RASSF3, RBL2, RBMX, RCC1, RCSD1, RESF1, RETREG1, RGCC, RNASEK, RNPC3, RSRP1, S100A11, S100A4, SAP18, SARAF, SBDS, SCAND1, SEC22B, SET, SF3A2, SFPQ, SLC2A3, SLFN5, SMAP2, SMDT1, SNRPN, SOCS3, SOD1, SRSF1, SRSF11, SRSF9, STK17A, STT3B, TAGAP, TCEA3, TGFBR2, TKT, TLE4, TMBIM4, TMEM106B, TNIK, TNKS2, TRAPPC5, TRAT1, TTC14, UBE2V1, UBXN1, VIM, WAS, WNK1, WSB1, YPEL3, ZFP36, ZFP36L2, ZNF101
Column: 42003_2023_5420_MOESM7_ESM.xlsx-DEGs_in_CD4_Naive-Unnamed_6
Caption: saw similar trends in T cell subsets composition between the multi-omics dataset, including decreased CD**4**  Supplementary Data 4

Genes (219): AASDHPPT, ACTR3, ANKRD12, APBB1IP, ARF6, ARID5B, ARL6IP1, ARPC1B, ARPC5, ASF1A, ATM, BIN2, BTF3, BTG1, BTG2, BTN3A2, C14orf119, C16orf54, C1QBP, CALM2, CAPZA1, CCDC167, CCDC59, CCND3, CCNDBP1, CCR7, CD164, CD2, CD40LG, CD5, CD53, CD55, CD69, CD7, CDC42EP3, CDK2AP2, CDKN1B, CDKN2D, CHMP7, CHORDC1, CHTOP, CIRBP, CISH, CLEC2D, CNOT1, CRIP1, CSNK2B, CXCR3, CXCR4, CYBA, DDIT4, DDX17, DENND2D, DNAJA1, DNAJB1, DOCK8, DUSP2, DYNLL1, DYNLT1, EEF1B2, EEF1G, EEF2, EIF1, EIF2S3, EIF3H, EIF4H, EIF5, EIF5A, ERGIC2, ETS1, EVI2A, FBLN5, FGFR1OP2, FLNA, FLT3LG, FNTA, FTH1, FTL, FXYD5, G3BP2, GADD45B, GIMAP2, GIMAP4, GIMAP5, GIMAP6, GIMAP7, GMCL1, GPR174, GPR183, GTF2H5, GTF3A, GYPC, H1-4, H3-3B, HLA-C, HLA-DPA1, HLA-DPB1, HMGN4, HNRNPA0, HNRNPA1, HNRNPDL, ID3, IER2, IFITM1, IFITM2, IFITM3, IL2RG, IL6R, IL7R, ILK, IRF1, ITM2B, IVNS1ABP, JUNB, KLF2, KLF3, KLF6, LAPTM4A, LAPTM5, LBH, LIX1L, LPAR6, LYZ, MAD1L1, MAL, MAPK1IP1L, MAT2B, MGAT4A, MOAP1, MPLKIP, MRPL42, MRPL54, MRPS24, MT1X, MT2A, N4BP2L2, NACA, NBR1, NCBP2AS2, NDUFA13, NDUFB9, NFKBIA, NME2, NSA2, OSER1, P2RY8, PABPC1, PASK, PIM3, PLSCR3, PPDPF, PPP1R15A, PPP1R18, PPP1R2, PPP4C, PRDX3, PRKACB, PSMA5, PSMC6, PTPRC, PTPRCAP, PYHIN1, RABAC1, RACK1, RASA3, RBMX, RCC1, RESF1, RGCC, RNASEK, RSRP1, S100A11, S100A8, S100A9, SAP18, SARAF, SBDS, SCAND1, SELENOK, SF1, SF3A2, SH2D1A, SIT1, SLAMF1, SLC25A6, SLC2A3, SLFN5, SMDT1, SOCS3, SRSF1, SRSF11, SRSF5, STAT1, STK17A, STT3B, TAGAP, TAGLN2, TBC1D10C, TKT, TMEM106B, TMEM165, TMEM35B, TMEM50B, TMSB4X, TNFAIP3, TNFSF10, TNFSF8, TRAF3IP3, TRAT1, TUBA4A, UBE2V1, UQCRFS1, VIM, WNK1, WSB1, YWHAH, ZFP36, ZFP36L2, ZNF101
Column: 42003_2023_5420_MOESM7_ESM.xlsx-DEGs_in_CD4_TCM-Unnamed_6
Caption: saw similar trends in T cell subsets composition between the multi-omics dataset, including decreased CD**4**  Supplementary Data 4

Genes (143): ANXA1, ARF6, ARHGAP25, ARL2, ARL6IP1, ARPC1B, ASF1A, ATP2B1, BIN2, BORCS7, BTG1, BTG2, BTN3A2, C11orf98, C14orf119, CAPZA1, CCDC59, CCR7, CD40LG, CD5, CD55, CD59, CD69, CD7, CDK2AP2, CDKN2D, CHMP4A, CISH, CLDND1, CRIP1, CSNK2B, CXCR3, CXCR4, CYBA, DDIT4, DDX17, DENND2D, DHX36, DNAJB1, DUSP2, DYNLL1, ECH1, EEF1G, EIF1, EIF5A, EVI2B, FLNA, FLT3LG, FNTA, FTH1, GADD45B, GIMAP1, GIMAP4, GIMAP6, GIMAP7, GPR183, GTF3A, GYPC, H1-10, HLA-C, HNRNPDL, HOXB2, ID3, IER2, IFITM1, IFITM2, IFITM3, IL2RG, IL7R, IRF1, ITM2B, IVNS1ABP, JUN, JUNB, KHDRBS1, KLF6, LIX1L, LPAR6, MALT1, MAPK1IP1L, MAT2B, MGAT4A, MICOS10, MRPL54, MRPS24, MT1X, MT2A, MTFP1, MYADM, N4BP2L2, NAA10, NCBP2AS2, NDUFA13, NDUFC2, NELL2, NFKBIA, NME2, NPDC1, NSA2, PCBP1, PCBP2, PLSCR3, PPP1R15A, PSMA1, PTPRC, PTPRCAP, RAB5C, RAB5IF, RABAC1, RBM4, RBMX, RCC1, RCSD1, RGCC, RNASEK, RSRP1, S100A11, S1PR4, SARAF, SARNP, SBDS, SERPINB9, SFPQ, SLC2A3, SLFN5, SOCS3, SRSF10, STK17A, STT3B, STXBP2, TAGAP, TCEA3, TKT, TMBIM4, TNFAIP3, TRAPPC5, TRAT1, TRIR, UBE2V1, WAS, YWHAH, ZFP36, ZFP36L2
Column: 42003_2023_5420_MOESM7_ESM.xlsx-DEGs_in_CD4_Tfh-Unnamed_6
Caption: saw similar trends in T cell subsets composition between the multi-omics dataset, including decreased CD**4**  Supplementary Data 4

Genes (168): AASDHPPT, ANXA1, AQP3, ARF6, ARHGAP15, ARHGAP4, ARID5B, ARPC1B, ASF1A, ATP1A1, BIN2, BIRC3, BLVRA, BTG1, C11orf98, C14orf119, C16orf54, C1orf162, CAST, CCR7, CD164, CD200R1, CD40LG, CD5, CD59, CD69, CD7, CDK2AP2, CEBPB, CEMIP2, CISH, CLDND1, COTL1, CRIP1, CRIP2, CSNK2B, CTLA4, CTSW, CXCR4, CYBA, CYTH1, DDIT4, DDX24, DENND2D, DNAJA1, DNAJB1, DNTTIP2, DPM3, DPP4, DUSP2, DYNLT3, EEF1G, EIF4H, ERAP2, ERGIC2, EVI2B, FHL1, FKBP5, FLNA, FTH1, FXYD7, GAPDH, GATA3, GCSAM, GIMAP2, GIMAP4, GIMAP5, GIMAP6, GIMAP7, GPR183, GPR25, GYPC, GZMA, GZMK, GZMM, H3-3B, HERPUD1, HLA-C, HLA-DQB1, HMGN4, HNRNPAB, IL2RG, IL7R, IRF1, ISG15, ITM2B, JAKMIP1, JUNB, KLF3, KLF6, KLRB1, KLRG1, LAPTM5, LEPROTL1, LGALS3BP, LIMS1, LITAF, LPAR6, LYSMD2, MAT2B, MGAT2, MGAT4A, MID1IP1, MRPL10, MRPL54, MRPS18B, MT2A, MTFP1, MYADM, NCBP2AS2, NDUFA13, NELL2, NFKBIA, NGRN, NME2, NPDC1, NR1D1, OGDH, OGFR, PABPC4, PASK, PDCD4, PLEC, PLSCR3, PNP, PNRC1, PPP1R15A, PSMA1, PSMC6, PTPRC, PTPRCAP, RAB10, RCBTB2, RGCC, RNASEK, RNF213, RPA1, RRAGA, S100A11, S100A8, S100A9, SCAND1, SLC25A5, SLC2A3, SLC40A1, SNX3, SOCS3, SRGN, SRSF1, SRSF11, STK17A, STT3A, THEMIS2, TNFAIP3, TNFSF10, TRABD2A, TRAM1, TRAT1, TRIB2, TRIM44, TRIR, TVP23B, TYROBP, UBE2V1, WSB1, XBP1, ZFP36, ZFP36L2
Column: 42003_2023_5420_MOESM7_ESM.xlsx-DEGs_in_CD4_TH1-Unnamed_6
Caption: saw similar trends in T cell subsets composition between the multi-omics dataset, including decreased CD**4**  Supplementary Data 4

Genes (248): APBB1IP, AQP3, ARHGAP25, ARID4B, ARL2, ARPC1B, ASF1A, ATP2B1, ATP2B4, ATP8B2, BABAM2, BAZ1B, BBLN, BDP1, BIN1, BLOC1S4, BPTF, BTG2, C16orf54, CALM2, CASP6, CBLL1, CCDC167, CCND3, CCR2, CCR4, CD164, CD200R1, CD3G, CD5, CD6, CD69, CD8A, CD8B, CDK2AP2, CDO1, CHD2, CHMP4A, CIRBP, CKAP5, CMPK1, COX4I1, COX5B, CREM, CRIP1, CRY1, CSNK2B, CTDSP1, CTNNB1, CTSB, CWC15, CWC22, CXCR4, CYBA, DBF4, DDIT4, DDX17, DGCR6L, DNAJB1, DPM3, DTD1, DUSP2, DYNLL1, EDEM3, EEF1B2, EEF1G, EEF2, EIF3H, EIF5A, ERGIC2, EWSR1, FAM107B, FAM219B, FKBP8, FLNA, FLT3LG, FNTA, FTH1, FXYD5, G3BP1, GAPDH, GIMAP2, GIMAP4, GIMAP5, GIMAP7, GIT2, GPR171, GRB2, GRHPR, GTF2H5, GUSB, H1-10, H1-4, HERPUD1, HLA-C, HNRNPAB, HOPX, HSPA1A, IFI6, IFITM1, IFITM2, IL7R, INPP4B, IRF1, ITM2B, ITSN2, JADE1, JUN, JUNB, KHDC4, KHDRBS1, KLF2, KLF6, KMT2A, LCMT1, LGALS1, LITAF, LUC7L3, LYSMD2, MAL, MALT1, MED29, MFNG, MGAT4A, MRPL38, MRPL51, MRPS2, MT2A, MTFP1, MYADM, MYLIP, MYO9B, N4BP2L2, NAA10, NACA, NASP, NCBP2AS2, NDUFA13, NENF, NFAT5, NFKBIA, NFYB, NGRN, NME2, NME6, NOL7, NOP56, NSA2, NT5C2, PCBP1, PDE7A, PHACTR2, PHF14, PHF23, PHIP, PIK3R1, PLSCR3, PNRC2, POLR1H, POLR2F, PPDPF, PPID, PPP1R12A, PPP1R2, PPP2R5A, PPP3R1, PRDM1, PRF1, PRKD3, PRPF19, PRPF31, PSENEN, PSMC6, PTP4A2, PTPRC, PTPRCAP, PUS7L, RAB5IF, RABAC1, RAC1, RBIS, RBM39, RCC1, RESF1, RNASEK, RNF125, RPA2, RSRP1, RTF1, S100A11, SCAND1, SELENOK, SELL, SERP1, SETX, SF3A2, SFPQ, SH3YL1, SHKBP1, SHPRH, SLC25A6, SLC30A5, SLC4A7, SLFN5, SMAP1, SMARCA5, SMIM30, SMIM7, SNRPC, SNRPN, SOCS1, SOCS3, SOD1, SRSF1, SRSF11, SRSF9, STK17A, STOM, TERF2IP, THEMIS2, TKT, TMBIM4, TMEM14C, TMEM50A, TNFAIP3, TNFSF10, TRAPPC6B, TRIM44, TRIR, TRMT10C, TSEN15, TUBA1A, UBE2V1, UFD1, UNG, USP36, VIM, VPS25, VTI1B, WSB1, XBP1, YME1L1, YTHDC1, ZC3H6, ZFP36, ZFP36L2, ZNF397, ZNF652
Column: 42003_2023_5420_MOESM7_ESM.xlsx-DEGs_in_CD4_TH2-Unnamed_6
Caption: saw similar trends in T cell subsets composition between the multi-omics dataset, including decreased CD**4**  Supplementary Data 4

Genes (250): AASDHPPT, ACTR2, ACTR3, ALDOA, ANKRD44, APBB1IP, ARF6, ARHGAP30, ARL6IP1, ARPC1B, ARPC5, ASF1A, ASH1L, ATM, ATP2B1, ATP6V0C, BAZ1B, BBLN, BCL11B, BIN1, BIN2, BPTF, BRD2, BTF3, BTG1, BTG2, BTN3A2, C16orf54, CAPZA1, CCND2, CCR7, CD164, CD3G, CD40LG, CD5, CD55, CD69, CD7, CD96, CDK2AP2, CDKN1B, CDKN2D, CELF2, CEP350, CHD2, CHMP4A, CIRBP, CISH, CLEC2D, CREM, CRIP1, CSNK2B, CSRNP1, CTCF, CXCR4, DDIT4, DDX17, DDX24, DENND2D, DHX36, DNAJB1, DOCK8, DUSP1, DUSP2, DYNLL1, DYNLT1, EEF1B2, EEF1D, EEF1G, EIF1, EIF3F, EIF3H, EIF4H, EMD, EVI2B, FAM107B, FAU, FBLN5, FLNA, FLT3LG, FNTA, FOS, FTH1, FTL, FXYD5, G3BP1, GADD45B, GAPDH, GIMAP2, GIMAP4, GIMAP5, GIMAP6, GIMAP7, GLUL, GPR171, GPR174, GPR183, GYPC, H3-3B, HERPUD1, HLA-B, HOPX, ID2, IER2, IFI16, IFITM1, IFITM2, IKZF3, IL2RG, IL6R, IL7R, IQGAP2, IRF1, ITGA4, ITM2B, IVNS1ABP, JMJD1C, JUN, JUNB, KHDRBS1, KLF2, KLF6, KLRB1, KLRG1, LBH, LGALS1, LGALS3, LITAF, LPAR6, LUC7L3, LYZ, MALT1, MAPK1IP1L, MAT2B, MDFIC, MLEC, MRPL54, MRPS24, MT1X, MT2A, MTFP1, MTR, MYADM, MYCBP2, MYLIP, N4BP2L2, NAA10, NACA, NCBP2AS2, NDUFA13, NDUFB9, NDUFC2, NEK7, NFKBIA, NINJ1, NIPBL, NKTR, NME2, NR1D1, NSA2, OSER1, P2RY8, PABPC1, PCBP1, PCM1, PDE4B, PDE4D, PDE7A, PHF14, PIM3, PLP2, PLSCR3, PNP, PPP1R15A, PPP1R2, PPP2R5C, PRKACB, PRRC2C, PSMA1, PSMC6, PTP4A2, PTPRC, PTPRCAP, RAB5C, RABAC1, RACK1, RASGRP1, RBL2, RCC1, RESF1, RNASEK, RSRP1, S100A10, S100A11, SAMSN1, SAP18, SARAF, SARNP, SBDS, SCAND1, SELENOK, SF3A2, SFPQ, SIT1, SLAMF1, SLC25A6, SLC2A3, SLFN5, SMARCA5, SMDT1, SMG1, SNRPD2, SNRPN, SOCS1, SOCS3, SOD2, SRSF1, SRSF11, STK17A, STT3B, SYNE2, TAGLN2, TENT5C, TKT, TLE4, TMBIM4, TMCO1, TMEM106B, TMEM165, TMEM63A, TNFRSF18, TNFSF10, TNIK, TRAF3IP3, TRAT1, TRIM56, TSC22D3, TTC14, TXN, TXNIP, UBE2V1, VIM, WAS, WNK1, WSB1, YIPF4, YWHAH, ZFP36, ZFP36L2, ZRANB2
Column: 42003_2023_5420_MOESM7_ESM.xlsx-DEGs_in_CD4_TH17-Unnamed_6
Caption: saw similar trends in T cell subsets composition between the multi-omics dataset, including decreased CD**4**  Supplementary Data 4

Genes (227): AASDHPPT, ABHD13, ABHD3, AKTIP, ANKH, AP1M1, APBB1IP, ARF1, ARFRP1, ARL6IP1, ARPC1B, ARPC4, ATP2B1, ATP2B4, ATRX, B3GNT2, BAX, BIN2, BRMS1, BTG1, C11orf98, C18orf32, CALCOCO1, CALR, CAPNS1, CAPRIN1, CCDC59, CCND3, CCR4, CCR7, CD164, CD2, CD5, CD55, CD59, CD69, CD7, CDC123, CDC42EP3, CDIPT, CDK2AP2, CDKN2D, CHLSN, CHMP7, CHORDC1, CIRBP, CLTB, CPNE3, CPTP, CRIP1, CRIP2, CSGALNACT1, CSK, CSNK2B, CXCR3, CYBA, DDIT4, DDX17, DDX50, DGUOK, DHX36, DMAP1, DNAJB1, DNAJC3, DOCK8, DUSP2, DUSP4, DYNLL1, ECH1, EEF1B2, EEF1G, EI24, EIF1, EIF2A, EIF5, ERGIC2, EVI2B, FAM110A, FANK1, FAU, FKBP5, FLII, FLT3LG, FTL, GIMAP4, GIMAP7, GLS, GNB2, GPS2, H3-3B, HACD1, HDAC10, HDAC3, HLA-C, HLA-DMA, HLA-DRB1, HLA-DRB5, HLA-F, HNRNPDL, HNRNPM, HNRNPU, HPS3, HSPA1A, HTATSF1, IFITM1, IFITM2, IKZF3, IL2RG, IL6ST, IQGAP2, IRF1, ISCA1, JUNB, KLF6, KTN1, LEPROTL1, LGALS1, LPAR6, LSM8, MAD1L1, MARK3, MAT2B, MCL1, METAP2, MPRIP, MRPL54, MRPS14, MT1X, MT2A, MTA2, MTFP1, NAA10, NCBP2AS2, NCOR1, NDUFA13, NEK7, NFATC2IP, NFKBIA, NME2, NOL7, NR1D1, NSA2, OGFR, PARP1, PCBP1, PELI1, PHF20L1, PKIA, PLP2, PLSCR3, POGZ, POLR1H, POLR2H, PPDPF, PPIB, PPP2R5A, PRKAR1A, PRP4K, PRPF38B, PSENEN, PSMA1, PSMA6, PTP4A1, PTPRCAP, RAB14, RAB5C, RAB5IF, RABAC1, RAD21, RASAL3, RASGRP1, RASSF3, RBM4, RCC1, RCSD1, RELA, RGCC, RNASEK, RPP21, RRM1, RSPRY1, RSRP1, S1PR4, SAMSN1, SARAF, SARNP, SART1, SCAND1, SEC23B, SERPINB9, SF3A2, SFPQ, SIRAL2, SIRT7, SLFN5, SMAP1, SMIM7, SNF8, SORL1, SRSF11, STAMBPL1, STIP1, STXBP2, SUCLG1, SUN2, TAF9, TAP1, TGS1, THOC3, TM9SF2, TMBIM4, TMEM43, TNFRSF25, TNIK, TRIR, TSC22D3, UBE2A, UBE2V1, UBL3, VPS35, WSB1, XPO4, YIPF4, YWHAH, ZFP36, ZNF394, ZRSR2
Column: 42003_2023_5420_MOESM7_ESM.xlsx-DEGs_in_CD4_TREG-Unnamed_6
Caption: saw similar trends in T cell subsets composition between the multi-omics dataset, including decreased CD**4**  Supplementary Data 4

Paper: PMC10582193 (part 2 of 5)
